Paper: PMC9638817
Source: Rummagene, which extracts columns of genes from supplementary tables. Genes are given as human symbols even where the study used another organism, and not in the table's order.

Column: mmc10.xlsx-proteins_in_final_assay_200-Official_symbol
Caption: Supplementary Table 2
Genes (194): AGPAT4 ACOT9 HTRA1 KRT19 SLC7A11 SYNM MIA NCSTN BAD RARRES1 HMGCS2 CD4 PTEN CEP55 MMP9 FAP CAPZB AIFM1 PLIN1 WNT5A PIK3CG KRT7 CDC20 TRIM29 MET KIF11 CD44 RAB25 ELN CENPF EGFR DSC2 SLC39A6 TYMS KIF2C MOXD1 TMEM45B CD3G ADH1B COL2A1 FN1 PGR STX12 PKP1 COL1A1 CCNE1 PSAT1 MELK JAG1 OAS3 PHGDH VIM NAT1 TFAP2B MMP11 BIRC5 NUF2 MYC PCOLCE GSTP1 CCNB1 MMP14 GRB7 ANLN VEGFA ADAM17 CMPK1 PTTG1 PIK3CA COL1A2 NOTCH4 MS4A1 AKT1 WNT5B CD3E CD8B SERPINB5 S100A1 TOP2A ESR2 CPA4 IGLL1 HGF PRMT2 CTNNA1 INPP4B LRP6 UBASH3B AR CHST3 ALDH1A3 BRCA2 GSK3B OAS2 IFI44L EML4 IHH COL6A3 CDH1 DCN UBE2T WNT11 BRCA1 OASL MLPH MDM2 IFIT1 CD36 SPARC WNT2B UGP2 CXXC5 IFIT3 MX1 MMP2 KRT14 ORC6 AP1G1 MYBL2 CDKN2A SAMSN1 CDH2 IFI44 MAPT CD53 NRG1 AEBP1 CDH3 BCL2 CTPS1 PGRMC1 THY1 ESR1 AK2 LRRC15 GANAB NID2 NDC80 RRM2 KRT5 MSLN POSTN PIP GATA3 MTHFD1 VCAN CTNNB1 MTOR LUM ERBB3 ST3GAL6 NOTCH2 FTH1 BLVRA ADAM12 PLOD1 CDC6 ADAM10 CCND1 MFGE8 PTX3 NUMB CD247 MKI67 LCK AMOTL1 PGRMC2 CRYAB KRT17 CCN1 KRT18 PIK3R4 KRT16 MUC1 NOTCH1 MXRA5 MMP15 FBN1 PRC1 CD3D CSF1R AP1M1 FABP4 ERBB2 EPHB3 PTPRC FCGR3A WNT4 SFRP1 KRT8 TCF7L2 ARHGAP25 HHIP CORO1A
